Paper: PMC12318146
Gene lists read by software from the paper's tables and supplementary files (Rummagene). Names were converted to human gene symbols, whatever the organism studied; row order is not kept.

Column: pnas.2421834122.sd01.xls-Sheet1-References
Genes (17): PSMD1 RPS27 RPS28 HTR1E RPS13 RPS20 RPS21 RPS29 FAU RPS15 RPS19 RPS17 RPS18 RPS23 RPS26 RPS25 RPS5
